Source: Rummagene, which extracts columns of genes from supplementary tables. Genes are given as human symbols even where the study used another organism, and not in the table's order.

Genes (36): ABCA1, AGPAT4, AIFM3, APOB, APOC1, APOD, ARSB, ATP8A1, CDK1, CYP51A1, DHRS3, DHRS9, EPHX1, GIMAP7, HLA-B, HLA-C, HLA-DPB1, HLA-DQA1, HLA-DRB1, HLA-DRB5, HSD3B7, IFIT2, MX1, NPC1, PLD2, PLD3, PLIN2, RNF13, RPL13, RPL34, RPL36AL, SCARB2, SCD, SDCBP, SGMS1, SLC26A11
Column: 12953_2021_Article_183.nxml--Gene_name
Caption: lysosomes and endoplasmic reticulum in the interaction network (Fig. 7). In total, of the 18**2**  List of DEPs (foam cell/macrophage) located in the endoplasmic reticulumHLA-DRB1APOBAPODPLIN2APOC1ABCA1SLC26A11DHRS9HSD3B7DHRS3HLA-CHLA-DQA1SCARB2HLA-BPLD2NPC1MX1AGPAT4RNF13RPL34AIFM3EPHX1RPL36ALARSBSCDHLA-DRB5IFIT2PLD3ATP8A1HLA-DPB1RPL13SDCBPCYP51A1SGMS1NCF1BGIMAP7CDK1

Genes (1500): A2M, ABCA1, ABCC5, ABCD1, ABHD12, ABHD3, ABI3, ABL1, ABRACL, ACADSB, ACBD5, ACE, ACIN1, ACO2, ACOT1, ACOT11, ACOT13, ACOT9, ACOX1, ACOX3, ACP2, ACP3, ACP5, ACSF2, ACSL1, ACSL3, ACSL4, ACTL6A, ACY1, ADA, ADAM28, ADAM9, ADAP2, ADCK1, ADD1, ADD3, ADI1, ADISSP, ADNP, AFF4, AFTPH, AGAP3, AGFG1, AGPAT4, AGTPBP1, AGTRAP, AIFM1, AIFM2, AIFM3, AK1, AKAP13, AKR1A1, AKR1C3, ALAS1, ALCAM, ALDH1A1, ALDH3A2, ALDH7A1, ALDOC, ALOX5, ALYREF, AMDHD2, AMPD3, ANKRD22, ANP32B, ANP32E, ANXA3, ANXA4, ANXA6, AP2A2, AP5S1, APAF1, APBB1IP, API5, APLP2, APMAP, APOA1, APOBEC3A, APOBR, APOE, APOL2, APOO, APPL2, AQR, ARF5, ARGLU1, ARHGAP1, ARHGAP10, ARHGAP12, ARHGAP18, ARHGAP27, ARHGAP45, ARHGDIB, ARHGEF1, ARHGEF6, ARID1A, ARID4A, ARL15, ARL2BP, ARL3, ARL6IP1, ARL8A, ARMC6, ARMC9, ARPIN, ARSA, ARSB, ART4, ASAH1, ASH2L, ASPH, ASXL2, ATAD2B, ATF7, ATG5, ATOX1, ATP11B, ATP11C, ATP1B1, ATP2A2, ATP2A3, ATP2B1, ATP2B4, ATP5IF1, ATP5PF, ATP6AP1, ATP6AP2, ATP6V0A1, ATP6V0C, ATP6V0D1, ATP6V0D2, ATP6V1A, ATP6V1B2, ATP6V1C1, ATP6V1D, ATP6V1E1, ATP6V1F, ATP6V1G1, ATXN10, ATXN3, AZU1, B2M, B3GAT3, BACC1, BACH1, BAG4, BCAP29, BCAP31, BCAT1, BCCIP, BCKDK, BCL2L1, BCLAF1, BDH2, BIN1, BIN2, BLVRB, BMP2K, BOD1L1, BPHL, BPI, BRD1, BRD3, BRD4, BRD8, BRI3BP, BRK1, BRPF1, BRWD1, BSG, BST1, BST2, BTD, BTF3, BUB3, BZW2, C19orf38, C1QA, C1QB, C1QC, C1orf35, C2, C3, C3AR1, C5AR1, C8orf34, C9orf78, CA1, CALM3, CALR, CALU, CAMK1, CAMK2D, CAMK2G, CAMKK2, CAMP, CAPG, CAPN2, CAST, CAT, CAVIN2, CBL, CBX3, CBX5, CBX8, CCDC88B, CCNYL1, CCR1, CCR2, CD109, CD163, CD163L1, CD209, CD274, CD276, CD300E, CD300LF, CD36, CD4, CD40, CD44, CD47, CD55, CD59, CD63, CD80, CD81, CD84, CD9, CD93, CDC40, CDC42BPB, CDC73, CDK11B, CDK3, CEBPA, CEBPB, CEBPD, CFAP20, CFP, CGAS, CHD1, CHD3, CHD4, CHERP, CHKB, CHLSN, CHML, CHMP3, CHTOP, CIAPIN1, CIB1, CISD2, CKAP4, CLEC12A, CLEC5A, CLIC2, CLIC4, CLN5, CLPB, CLPTM1, CLTA, CLYBL, CMBL, CMC1, CMIP, CNBP, CNDP2, CNKSR3, CNNM4, CNOT10, CNOT2, COA3, COL10A1, COLEC12, COLGALT1, COMMD1, COPG2, COQ3, COQ8B, CORO1B, CORO1C, COX6B1, COXFA4, COXFA4L3, CPEB4, CPM, CPQ, CPSF6, CPT1A, CPT2, CPVL, CR1, CRABP2, CRACR2A, CRBN, CREBBP, CRELD1, CRELD2, CRK, CRNKL1, CRTC1, CRTC2, CRYL1, CRYZ, CSF1R, CSNK2A2IP, CST3, CST7, CSTA, CSTB, CSTF1, CSTF2T, CTBP1, CTBP2, CTBS, CTDSPL2, CTPS1, CTR9, CTSA, CTSB, CTSC, CTSD, CTSG, CTSL, CTSS, CTSZ, CUX1, CWC15, CWF19L1, CXCR2, CXorf38, CYB5A, CYB5R1, CYFIP2, CYP1B1, CYP27A1, CYP2S1, CYP51A1, DAB2, DAP, DAPK1, DAPP1, DAZAP1, DBI, DCK, DCP1B, DCPS, DCTPP1, DDAH2, DDHD1, DDX17, DDX18, DDX21, DDX39A, DDX41, DEF6, DEK, DENND11, DENND4C, DEPTOR, DGAT1, DHCR24, DHCR7, DHFR, DHPS, DHRS3, DHRS4, DHRS9, DHX16, DHX36, DHX38, DHX57, DIAPH1, DIAPH2, DIPK2A, DKC1, DLST, DMXL1, DMXL2, DNAH8, DNAJB4, DNAJC25, DNAJC3, DNAJC7, DNAJC9, DNASE2, DOCK1, DOCK4, DOCK7, DOLPP1, DPF2, DPP7, DPP9, DPYD, DPYSL5, DR1, DSC2, DSTN, DTNB, DUS3L, DYNLT3, DYSF, ECHS1, EED, EEPD1, EHD1, EHD4, EIF3G, EIF3H, EIF3K, EIF3M, EIF4E3, ELANE, ELAVL1, EMC4, EML4, ENG, ENO2, ENOSF1, ENPP4, ENTPD1, EP300, EP400, EPB41L3, EPHB2, EPHX1, ERAP1, ERCC4, ERLIN1, ERP44, EVI2A, EVI2B, EVL, EXD2, EXOC3L4, EXOC6B, F13A1, FAAH, FABP3, FABP4, FAM107B, FAM114A1, FAM162A, FAM20C, FAM3C, FAM76B, FAS, FASN, FBL, FBP1, FBP2, FCAR, FCER1G, FCGR1A, FCGR2A, FCGR3A, FCGRT, FCHO1, FCHO2, FCN1, FDX1, FECH, FEN1, FGA, FGB, FGD2, FGD3, FGG, FGL2, FGR, FHIP1B, FIG4, FIP1L1, FIS1, FKBP2, FKBP5, FLNB, FLOT1, FLOT2, FMNL2, FN1, FN3KRP, FNDC3A, FNDC3B, FOLR2, FOLR3, FOXRED1, FPR2, FSCN1, FTH1, FTL, FTO, FUBP1, FUCA1, FUCA2, FUS, GABPA, GADD45GIP1, GALC, GALE, GALM, GALNS, GALNT1, GAPT, GATB, GATM, GBA1, GBP1, GBP2, GBP4, GBP5, GCA, GCHFR, GCLC, GCLM, GDPD1, GET1, GFM1, GGA1, GGA2, GGACT, GGH, GIMAP5, GIMAP7, GIMAP8, GINS4, GIPC1, GK, GLA, GLB1, GLB1L, GLMP, GLS, GLUL, GLYR1, GM2A, GMDS, GMFB, GMFG, GMPS, GNB4, GNG10, GNL3, GNPDA1, GNPTAB, GNPTG, GNS, GOLIM4, GOLM1, GPATCH8, GPCPD1, GPD2, GPKOW, GPN1, GPNMB, GPR183, GPR84, GRAMD4, GRK2, GRK6, GRN, GSDMA, GSDME, GSTM3, GSTO1, GTF2A2, GTF2E1, GTF2F1, GTF2I, GTF3C3, GTPBP4, H1-0, H1-2, H2AC21, H2AZ2, H2BC13, H3C15, H4C1, HACD3, HACD4, HAT1, HAVCR2, HBA1, HBB, HBD, HBG2, HCFC1, HDAC1, HDGF, HEBP1, HEBP2, HEXA, HEXB, HFE, HLA-A, HLA-B, HLA-C, HLA-DMA, HLA-DMB, HLA-DPB1, HLA-DQA1, HLA-DQB1, HLA-DRA, HLA-DRB1, HLA-DRB3, HLA-DRB4, HLA-DRB5, HM13, HMGB2, HMGCL, HMOX1, HNMT, HNRNPA0, HNRNPA1L2, HNRNPA2B1, HNRNPC, HNRNPH1, HNRNPK, HNRNPM, HNRNPR, HNRNPU, HNRNPUL1, HP, HPRT1, HPS1, HPSE, HS2ST1, HSD17B11, HSD17B12, HSD17B14, HSD17B4, HSPA5, HSPA9, HSPB1, HSPE1, HTATSF1, ICAM1, ICAM3, ICOSLG, IDH1, IDI1, IDO1, IER3IP1, IFI30, IFIT2, IGF2BP2, IGF2R, IK, IL17RA, IL18, IL4I1, IMPA2, IMPDH1, IMPDH2, INF2, ING4, INTS1, INTS4, INTS5, INTS8, IRAK3, IRF2BP2, ISG15, ITGA2B, ITGA3, ITGAL, ITGAM, ITGAV, ITGAX, ITGB3, ITPK1, ITPR2, ITPRIP, IVNS1ABP, JPT2, JTB, JUNB, KANK2, KAT8, KBTBD11, KCNJ5, KDM1A, KDM3B, KDSR, KIAA0513, KIF15, KIF1B, KMO, KYNU, LACC1, LACTB, LAMP1, LAMP2, LANCL1, LAP3, LAPTM5, LARP4, LAT2, LBR, LCN2, LDHD, LGALS2, LGALS3, LGALS3BP, LGALS9, LGMN, LIAT1, LIG3, LILRB4, LILRB5, LIMA1, LIPA, LMBRD2, LMNA, LMNB1, LONP1, LPGAT1, LPXN, LRP1, LRPAP1, LRRC8D, LRRFIP1, LRRK2, LRTM3, LSM14A, LSS, LTB4R, LTF, LUC7L2, LYRM7, LYSMD2, LYST, LYZ, LZTFL1, M6PR, MACF1, MACROH2A1, MAD2L1, MAFG, MAGOH, MAN2B1, MAN2B2, MANBA, MAOA, MAP2K3, MAP2K4, MAP3K5, MAP4K1, MAPK13, MAPK14, MAPKAPK2, MARCKS, MAST3, MAU2, MB21D2, MCEMP1, MCFD2, MCM2, MCM3, MCM4, MCM5, MCM6, MCM7, MCMBP, ME1, ME2, MECP2, MED20, MED23, MED24, MED8, MEFV, MERTK, MESD, METAP2, METTL16, METTL3, METTL9, MFSD1, MFSD8, MGLL, MIER1, MIPEP, MKNK1, MLKL, MMAA, MMAB, MMP14, MMP9, MMRN1, MMUT, MNDA, MOB3A, MORC3, MPG, MPHOSPH8, MPIG6B, MPO, MPP1, MPV17, MRAS, MRC1, MRC2, MRPL50, MRPS21, MRRF, MSH2, MSH3, MSH6, MSR1, MSTO1, MTA1, MTARC1, MTFP1, MTHFD2, MTIF3, MTPN, MTREX, MTX2, MVD, MVP, MX1, MX2, MYCBP, MYDGF, MYH1, MYH14, MYH9, MYLK, MYO18A, MYO1C, MYO5A, MYOF, NACC1, NADK, NAGA, NAGLU, NAMPT, NASP, NBEAL2, NCAPD2, NCAPG, NCAPH, NCBP1, NCBP3, NCEH1, NCF1, NCF4, NCOA7, NCOR1, NDRG1, NDUFAB1, NECTIN2, NEDD4L, NELFB, NELFCD, NELFE, NENF, NEU1, NEU3, NFATC2IP, NFE2, NFU1, NFYB, NFYC, NHERF1, NHLRC3, NHSL2, NIBAN1, NIPBL, NIPSNAP2, NLE1, NLN, NLRP1, NOLC1, NOP9, NOTCH2, NPC1, NPC2, NPL, NQO1, NR2C2AP, NRAS, NRF1, NRGN, NRM, NRP1, NRP2, NSDHL, NSUN5, NT5C, NT5DC2, NTAN1, NUCB1, NUCLEOLIN, NUDT21, NUDT3, NUMA1, NUP153, NUP210, NUP50, OAS1, OAT, OGA, OGFR, OGFRL1, OPTN, OSBPL3, OSTM1, OXCT1, OXNAD1, P2RX1, P2RX4, P2RY11, P2RY13, P4HA1, PABPC4, PACS2, PADI2, PADI4, PAF1, PAFAH1B3, PAICS, PAPOLA, PAPSS2, PARP4, PAXX, PBXIP1, PC, PCBD1, PCBP1, PCBP2, PCDHA5, PCK2, PCNA, PCNP, PCYOX1, PCYOX1L, PDCD4, PDE4DIP, PDIA5, PDLIM1, PDLIM7, PDS5A, PDS5B, PDZD2, PEA15, PEPD, PEX13, PEX14, PFAS, PFKFB2, PGM1, PGM2L1, PGM3, PGPEP1, PHF2, PHGDH, PHKA2, PHKB, PHYH, PI4K2A, PIK3C2A, PIP4K2C, PIP5K1C, PIR, PKN1, PLA2G15, PLA2G7, PLAU, PLBD1, PLBD2, PLD3, PLEKHO2, PLGRKT, PLIN2, PLK1, PLOD1, PLOD3, PLPP3, PLRG1, PLXNA1, PLXND1, PM20D2, PNISR, PNKD, PNN, POFUT2, POLD1, POLD3, POLD4, POLE3, POLR2A, POLR2J, PON2, POR, POU2F3, PPA1, PPBP, PPFIBP2, PPIF, PPIL2, PPM1G, PPP1R12A, PPP1R3D, PPP1R8, PPP2CA, PPP2R5A, PPP4R2, PPT1, PQBP1, PRAM1, PRDX1, PRDX2, PRKAR2B, PRKCB, PRKCD, PRKDC, PRPF3, PRPF38B, PRPF8, PRR11, PRSS57, PRTN3, PRXL2A, PSAP, PSIP1, PSMB5, PSME3IP1, PSPC1, PTGES2, PTGFRN, PTGR1, PTGR2, PTGS1, PTK2B, PTPMT1, PTPN6, PTPRO, PUM1, PXN, QPRT, QRSL1, QSER1, RAB10, RAB12, RAB13, RAB1A, RAB20, RAB27A, RAB2B, RAB31, RAB3A, RAB3D, RAB44, RAB4B, RAB7B, RAB9A, RABGGTA, RABGGTB, RAC2, RAD21, RALA, RALY, RAP1GAP2, RAP2B, RASA4, RASAL3, RASGRP2, RASGRP4, RASSF4, RASSF5, RBBP4, RBBP7, RBM12, RBM27, RBM3, RBM39, RBM4, RBM6, RCC2, RCSD1, RDH11, RDX, RENBP, RETN, RETREG2, RETSAT, RFC4, RFLNB, RGL1, RGS10, RGS14, RGS18, RHOC, RHPN2, RILPL2, RIPOR2, RIT1, RMDN3, RNASE3, RNASE6, RNASEH2A, RNASEH2B, RNASEH2C, RNASET2, RNF113A, RNF13, RNF130, RNGTT, RPA1, RPA2, RPA3, RPL15, RPL19, RPL24, RPL27A, RPL30, RPL34, RPL35, RPL36, RPL37A, RPL4, RPL6, RPL7, RPL7A, RPLP2, RPS15, RPS17, RPS19, RPS23, RPS25, RPS29, RPS6KA3, RPS6KA4, RPS6KA5, RPS6KB2, RRAS, RRBP1, RRM2B, RRP12, RRS1, RSRC2, RTF1, RTN2, RTN4, RUFY2, RUNX1, RUNX2, RUVBL2, RXRA, S100A11, S100A12, S100A8, S100A9, S100P, S100PBP, SAMD9, SART3, SASH1, SBNO1, SCAF1, SCAF11, SCAF4, SCAF8, SCARB1, SCARB2, SCARF1, SCD, SCIMP, SCIN, SCP2, SCPEP1, SDF2, SDS, SDSL, SEC14L4, SELENOH, SELP, SEPTIN10, SERBP1, SERPINA1, SERPINA3, SERPINB1, SERPINB10, SERPINB8, SERPINH1, SET, SETDB1, SF1, SF3B1, SFPQ, SFXN3, SFXN4, SGF29, SGMS1, SGPL1, SGSH, SGTB, SH3KBP1, SHKBP1, SIAE, SIGIRR, SIGLEC1, SIGLEC5, SIGLEC7, SIRPB1, SIRT1, SIRT3, SLC12A7, SLC1A3, SLC25A1, SLC25A13, SLC25A19, SLC25A5, SLC26A11, SLC26A6, SLC27A4, SLC29A1, SLC2A3, SLC2A5, SLC35F6, SLC38A7, SLC3A2, SLC40A1, SLC43A2, SLC44A2, SLC46A3, SLC4A1, SLC4A7, SLC75A1, SLC7A8, SLC9A9, SLCO2B1, SLTM, SMAP2, SMARCA2, SMARCA5, SMARCC1, SMARCD1, SMARCD2, SMC1A, SMC2, SMC3, SMC4, SMCHD1, SMNDC1, SMPD1, SMPDL3A, SMS, SMU1, SNRPA, SNRPA1, SNRPB2, SNRPC, SNRPF, SNTB2, SNW1, SNX12, SNX2, SNX20, SNX29, SNX3, SNX6, SNX8, SNX9, SOD2, SORBS3, SORL1, SORT1, SOWAHD, SP1, SP3, SPAG7, SPATS2L, SPECC1, SPN, SPPL2A, SPR, SPRYD3, SPTAN1, SPTBN1, SQOR, SQSTM1, SRC, SREK1, SRM, SRP14, SRP19, SRP9, SRR, SRRM1, SRRT, SRSF10, SRSF2, SRSF3, SRSF6, SRXN1, SSH2, SSRP1, ST13, STAB1, STAG2, STARD3NL, STARD5, STAT1, STAT5B, STAT6, STEAP3, STING1, STK10, STK11, STK26, STK38, STK38L, STK39, STK4, STMN1, STMN2, STX11, STX12, SULT1A4, SULT1B1, SUMF1, SUMF2, SUN2, SUPT16H, SURF1, SUZ12, SVIL, SWAP70, SYK, SYNE1, SYNE3, SYNGR1, SYNJ2BP, SYTL1, TAF15, TAGLN2, TANGO6, TAP1, TAP2, TAPBP, TARDBP, TARS2, TBC1D1, TBL1XR1, TBXAS1, TCEA1, TDP2, TDRD7, TDRKH, TES, TESC, TET2, TEX264, TFCP2, TFRC, TGFB1, TGM2, THAP11, THBD, THBS1, THG1L, THOC1, THOC6, THOC7, THRAP3, TIA1, TIMM10B, TIMM9, TIMP1, TJP2, TK2, TKFC, TMBIM6, TMEM106A, TMEM106B, TMEM135, TMEM154, TMEM164, TMEM38B, TMEM65, TMEM68, TMEM86A, TMEM87B, TMEM9B, TMPO, TMT1A, TNS1, TNS3, TOM1L2, TOP1, TOP2B, TOR1AIP1, TOR1AIP2, TP53I3, TPCN1, TPD52, TPM4, TPMT, TPP1, TPRG1L, TPST2, TRA2A, TRAFD1, TRIM22, TRIM23, TRIM32, TRIP10, TRIP12, TRIP13, TRMT6, TRMT61A, TRPV2, TRPV4, TSLIG3A, TSPAN15, TUBA4A, TUBB6, TUSC2, TWF1, TXN, TXNRD1, TYMP, U2AF2, UAP1L1, UBA2, UBE2G1, UBE2I, UBE2R2, UBE4B, UBR5, UBTF, UBXN7, UCHL1, UFSP2, UNC13B, UNC13D, UPF2, UQCRH, USE1, USF2, USP17L1, USP3, USP48, USP7, UTY, VAC14, VAT1, VAV2, VCAN, VCL, VDAC1, VIM, VIRMA, VMA22, VPS72, VRK1, VSIG4, VSIR, VWA5A, WAPL, WARS1, WBP2, WDFY2, WDR46, WDR5, WDR82, WDR83, WDR91, WIPI1, WRNIP1, WWP1, WWP2, XAB2, XPNPEP3, XPO5, XRCC5, XRCC6, XYLT1, YIF1A, ZC3H18, ZC3H4, ZC3H7B, ZFP36, ZFYVE16, ZFYVE26, ZNF185, ZNF207, ZNF22, ZNF24, ZNF326, ZNF438, ZNF502, ZNF512, ZNF787, ZNRF2, ZRANB2
Column: 12953_2021_183_MOESM3_ESM.xlsx-macrophagesvsmonocytes-Gene_name
Caption: file 1. We uploaded raw data to ProteomeXchange via the PRIDE database (Project accession: PXD028**3**)  Additional file 3. List of differentially expressed proteins (fold change > 1.5, p < 0.05) in macrophage/monocyte, foam cell/ macrophage, and foam cell/monocyte

Genes (1842): A2M, AACS, AAGAB, AAMP, ABCA1, ABCA4, ABCB8, ABCC1, ABCC5, ABCD1, ABHD12, ABHD3, ABI3, ABL1, ABRACL, ACADS, ACADSB, ACBD5, ACE, ACIN1, ACO2, ACOT1, ACOT11, ACOT13, ACOT7, ACOT9, ACOX1, ACOX3, ACP2, ACP3, ACP5, ACSF2, ACSL1, ACSL3, ACSL5, ACTL6A, ACTN4, ACY1, ADA, ADAM15, ADAM17, ADAM28, ADAM9, ADAP2, ADCK1, ADD1, ADD3, ADISSP, ADNP, ADSS2, AFF4, AFG3L2, AFTPH, AGAP3, AGFG1, AGPAT4, AGPAT5, AGPS, AGTPBP1, AGTRAP, AIFM1, AIFM2, AIP, AK1, AK3, AKAP13, AKR1A1, AKR1C3, AKT2, ALAS1, ALCAM, ALDH18A1, ALDH1A1, ALDH3A2, ALDH7A1, ALG11, ALG2, ALG5, ALOX5, AMDHD2, AMPD2, AMPD3, ANKRD13A, ANP32A, ANP32B, ANP32E, ANXA3, ANXA5, ANXA6, AP1AR, AP1B1, AP2A2, AP2M1, AP2S1, AP5S1, APAF1, APBB1IP, API5, APLP2, APMAP, APOA1, APOB, APOBEC3A, APOBR, APOC1, APOD, APOE, APOL2, APOO, APPL2, AQR, ARF5, ARF6, ARFGAP1, ARHGAP1, ARHGAP10, ARHGAP12, ARHGAP15, ARHGAP18, ARHGAP27, ARHGAP30, ARHGAP45, ARHGDIB, ARHGEF1, ARHGEF6, ARID1A, ARL15, ARL2BP, ARL6IP1, ARL8A, ARL8B, ARMC6, ARMC9, ARPIN, ARSA, ARSB, ART4, ASAH1, ASCC2, ASH2L, ASPH, ATAD2B, ATF7, ATOX1, ATP11B, ATP11C, ATP13A3, ATP1B1, ATP2A2, ATP2A3, ATP2B1, ATP2B4, ATP5F1A, ATP5IF1, ATP5PD, ATP5PF, ATP6AP1, ATP6AP2, ATP6V0A1, ATP6V0C, ATP6V0D1, ATP6V0D2, ATP6V1A, ATP6V1B2, ATP6V1C1, ATP6V1D, ATP6V1E1, ATP6V1F, ATP6V1G1, ATP6V1H, ATP9B, ATXN10, ATXN3, AUH, AZU1, B2M, BACC1, BACH1, BAG4, BCAP29, BCAP31, BCAT1, BCCIP, BCKDK, BCL10, BCL2L1, BCLAF1, BICD2, BIN1, BIN2, BLTP3A, BLVRB, BMP2K, BOD1L1, BPHL, BPI, BRD1, BRD3, BRI3BP, BRWD1, BSG, BST1, BST2, BTD, BTF3, BUB3, BUD13, BZW2, C11orf68, C19orf38, C1QA, C1QB, C1QC, C1orf35, C2, C3, C3AR1, C5AR1, C6orf47, C8orf34, C9orf78, CA1, CALM3, CALR, CALU, CAMK2D, CAMKK2, CAMP, CANX, CAPG, CAPN2, CARD19, CARD9, CASP1, CASP8, CAST, CAT, CAVIN2, CBFB, CBL, CBX3, CBX5, CBX8, CCDC25, CCDC86, CCDC88B, CCDC88C, CCDC9B, CCNYL1, CCR1, CCR2, CD109, CD151, CD163, CD163L1, CD180, CD209, CD274, CD276, CD300E, CD40, CD44, CD47, CD55, CD59, CD63, CD81, CD84, CD9, CD93, CDA, CDC40, CDC42BPB, CDC73, CDK1, CDK11B, CDK3, CDV3, CEBPB, CEBPD, CEP41, CFAP20, CFL1, CFP, CGAS, CHCHD2, CHD1, CHD3, CHD4, CHERP, CHKB, CHLSN, CHML, CHMP2A, CHMP3, CHMP7, CHTOP, CHURC1, CIAPIN1, CIB1, CISD2, CLCN7, CLDN23, CLEC12A, CLEC5A, CLIC2, CLPB, CLPTM1, CLTA, CLTC, CLYBL, CMBL, CMC1, CMIP, CNBP, CNDP2, CNKSR3, CNN2, CNNM3, CNNM4, CNOT2, CNP, COA3, COL10A1, COLEC12, COLGALT1, COMMD1, COPG2, COPS7B, COQ3, CORO1B, CORO1C, COX14, COX6B1, COXFA4, COXFA4L3, CPEB4, CPM, CPNE2, CPOX, CPQ, CPSF6, CPT2, CPVL, CR1, CRABP2, CRACR2A, CRBN, CREBBP, CRELD1, CRELD2, CRLF3, CRTC1, CRTC2, CRYBG1, CRYBG3, CRYL1, CRYZ, CSF1R, CSK, CSNK2A2IP, CST3, CSTA, CSTB, CSTF1, CSTF2, CSTF2T, CTBP1, CTBP2, CTBS, CTDP1, CTDSPL2, CTPS1, CTSA, CTSB, CTSC, CTSD, CTSG, CTSH, CTSK, CTSL, CTSS, CTSZ, CUX1, CWC15, CWC22, CWC27, CXCR2, CXorf38, CYB5A, CYB5R1, CYBB, CYFIP1, CYFIP2, CYP1B1, CYP20A1, CYP27A1, CYP2S1, CYP51A1, DAB2, DAP, DAPK1, DAPP1, DAZAP1, DBI, DBNL, DBT, DCK, DCPS, DCTPP1, DCUN1D3, DDAH2, DDHD1, DDX17, DDX21, DDX27, DDX39A, DDX41, DEF6, DEK, DENND11, DENND4C, DEPTOR, DERL2, DGKA, DHCR24, DHCR7, DHRS3, DHRS4, DHRS7, DHRS7B, DHRS9, DHTKD1, DHX36, DHX38, DHX57, DIAPH1, DIAPH2, DIDO1, DIPK2A, DLAT, DLD, DLST, DMXL1, DMXL2, DNAH10, DNAJB11, DNAJB4, DNAJC19, DNAJC25, DNAJC3, DNAJC7, DNAJC9, DNASE2, DOCK4, DOCK7, DOLPP1, DPAGT1, DPF2, DPP7, DPP9, DPYD, DPYSL5, DR1, DRC9, DSC2, DSTN, DTNB, DUS3L, DYNLT3, DYSF, E2F4, ECHS1, EED, EEFSEC, EEPD1, EFHD2, EGLN1, EHD1, EIF1, EIF3A, EIF3B, EIF3C, EIF3G, EIF3H, EIF3I, EIF3K, EIF3L, EIF3M, EIF4E3, EIF4H, ELAC2, ELANE, ELAVL1, ELL, ELMOD2, EMC10, EMC4, EMC6, EMC7, EMILIN2, EML4, ENG, ENO2, ENOSF1, ENPP4, ENTPD1, EOGT, EP300, EP400, EPB41L2, EPB41L3, EPHB2, EPHX1, ERAP1, ERGIC1, ERLEC1, ERLIN1, ERO1A, ERP44, ETNK1, EVI2A, EVI2B, EVI5, EWSR1, EXD2, EXOC3L4, EXOC6B, EXOSC9, EZR, F11R, F13A1, FAAH, FABP3, FABP4, FABP5, FAF1, FAHD1, FAM107B, FAM114A1, FAM162A, FAM20C, FAM3C, FAS, FBL, FBXL20, FCAR, FCGR2A, FCGR3A, FCGRT, FCHO1, FCHO2, FCN1, FDX1, FECH, FEN1, FES, FGA, FGB, FGD2, FGD3, FGG, FGL2, FGR, FHIP1B, FIG4, FIP1L1, FIS1, FKBP1A, FKBP2, FKBP5, FLOT2, FMNL2, FN1, FN3KRP, FNBP1, FNDC3A, FNDC3B, FOLR2, FOLR3, FOXRED1, FPR1, FPR2, FRMD3, FRMD8, FSCN1, FTH1, FTL, FTO, FUBP1, FUCA1, FUCA2, FUS, FYB1, G3BP2, GAA, GABPA, GADD45GIP1, GALC, GALE, GALM, GALNS, GAPT, GATB, GATC, GATM, GBA1, GBP1, GBP5, GCA, GCHFR, GCLC, GCLM, GCSH, GDE1, GDPD1, GET1, GFER, GFM1, GGA1, GGACT, GGT1, GHDC, GHITM, GIMAP5, GIMAP6, GIMAP7, GIMAP8, GINS4, GIPC1, GIT2, GK, GLA, GLB1, GLB1L, GLMP, GLS, GLUD1, GLUL, GM2A, GMDS, GMFB, GMFG, GMIP, GMPS, GNA13, GNB2, GNB4, GNG10, GNL3, GNPDA1, GNPTAB, GNPTG, GNS, GOLIM4, GOLM1, GON7, GOT2, GPATCH8, GPC6, GPCPD1, GPD2, GPKOW, GPN1, GPNMB, GPR107, GPR183, GPR84, GRAMD4, GRK2, GRK6, GRN, GRSF1, GRWD1, GSDMA, GSDMD, GSDME, GSTM1, GSTM3, GTF2A2, GTF2B, GTF2E1, GTF2F1, GTF2F2, GTF2I, GUSB, H1-0, H1-2, H1-5, H2AC21, H2AX, H2BC13, H3C15, H4C1, HACD2, HACD3, HACD4, HACL2, HADHA, HADHB, HARS2, HAT1, HAVCR2, HBA1, HBB, HBD, HBG2, HBS1L, HCFC1, HCLS1, HDAC1, HDGF, HEBP1, HEBP2, HELZ, HEXA, HEXB, HFE, HIBADH, HIBCH, HK1, HLA-A, HLA-B, HLA-C, HLA-DMA, HLA-DMB, HLA-DPA1, HLA-DPB1, HLA-DQA1, HLA-DQB1, HLA-DRA, HLA-DRB1, HLA-DRB3, HLA-DRB4, HLA-DRB5, HM13, HMBS, HMGB2, HMGCL, HMOX1, HNMT, HNRNPA0, HNRNPA1L2, HNRNPA2B1, HNRNPC, HNRNPH1, HNRNPH3, HNRNPK, HNRNPM, HNRNPU, HNRNPUL1, HP, HPF1, HPRT1, HPS1, HPSE, HS2ST1, HSD17B12, HSD17B14, HSD17B4, HSD3B7, HSDL1, HSDL2, HSPA13, HSPA5, HSPA9, HSPB1, HSPE1, HTATIP2, HTATSF1, HYOU1, IARS2, ICAM1, ICAM2, ICAM3, ICOSLG, IDH1, IER3IP1, IFI30, IFIH1, IFT25, IGBP1, IGF2BP2, IGF2R, IK, IKBIP, IL17RA, IL18, IL4I1, IMMT, IMPA2, IMPDH1, IMPDH2, INF2, INPP5D, INTS5, INTS8, IPO4, IQGAP2, IRAK3, IREB2, IRF2BP2, IRF3, ISCA1, ISOC1, ITFG1, ITGA2B, ITGA3, ITGAL, ITGAM, ITGAV, ITGAX, ITGB3, ITGB5, ITPK1, ITPR1, ITPR2, ITPRIP, IWS1, JAK2, JPT2, JTB, JUNB, KANK2, KAT8, KBTBD11, KCNJ5, KDM1A, KDM3B, KDSR, KIAA0513, KIF15, KIF2A, KMO, KRR1, KTN1, KYNU, LACC1, LACTB, LAMP1, LAMP2, LAMTOR2, LAMTOR3, LAMTOR5, LANCL1, LAP3, LAPTM5, LARP7, LARS2, LBR, LCN2, LCP1, LDHB, LDHD, LGALS2, LGALS3, LGALS3BP, LGALS9, LGMN, LIAT1, LIG3, LILRB4, LILRB5, LIMA1, LIPA, LMAN1, LMAN2L, LMBRD1, LMBRD2, LMNA, LMNB1, LNPK, LONP1, LPXN, LRBA, LRP1, LRPAP1, LRRC8D, LRRFIP1, LRRK2, LRTM3, LSM14A, LSS, LST1, LTB4R, LTF, LUC7L2, LUC7L3, LY96, LYRM7, LYSMD2, LYST, LYZ, LZTFL1, M6PR, MACROD1, MAD2L1, MAFG, MAGOH, MAN2B1, MANBA, MANF, MAOA, MAP2K1, MAP2K3, MAP2K4, MAP3K5, MAP4K1, MAPK13, MAPK14, MAPKAPK2, MAPKAPK3, MAPKAPK5, MARCKS, MAU2, MB21D2, MBNL1, MCEMP1, MCFD2, MCM2, MCM3, MCM4, MCM5, MCM6, MCM7, MCMBP, MCRIP1, MCUB, MDH2, ME1, ME2, MECP2, MED20, MED23, MEFV, MERTK, MESD, METAP2, METTL16, METTL9, MFSD1, MFSD11, MFSD8, MGLL, MGMT, MGST3, MICALL1, MIER1, MIPEP, MISP3, MKI67, MKNK1, MLKL, MMAA, MMAB, MMP14, MMP9, MMRN1, MMUT, MNDA, MOB3A, MORC3, MPC2, MPG, MPHOSPH8, MPIG6B, MPO, MPP1, MPV17, MRAS, MRC1, MRC2, MRM3, MRPL17, MRPL18, MRPL20, MRPL32, MRPL41, MRPL44, MRPL49, MRPL50, MRPS10, MRPS17, MRPS18A, MRPS21, MRPS31, MRRF, MSH2, MSH3, MSH6, MSR1, MSRA, MSTO1, MT-ND2, MT-ND3, MTA1, MTARC1, MTCH2, MTDH, MTFP1, MTHFD2, MTIF3, MTRES1, MTX1, MTX2, MVD, MX2, MYCBP, MYDGF, MYH1, MYH14, MYLK, MYO18A, MYO1C, MYO1E, MYO5A, MYO9B, MYOF, NAA10, NACC1, NADK, NAGA, NAGLU, NAIP, NAMPT, NAP1L4, NASP, NBEAL2, NCAPD2, NCAPG, NCAPH, NCBP1, NCBP3, NCDN, NCEH1, NCF1, NCKAP1L, NCKAP5L, NCOR1, NDE1, NDRG1, NDUFAB1, NDUFB10, NDUFB6, NDUFC2, NDUFS5, NDUFS7, NDUFV3, NECAB1, NECTIN2, NEDD1, NEDD4L, NEK9, NELFCD, NELFE, NENF, NEU1, NEU3, NFATC2IP, NFE2, NFKBIB, NFS1, NFU1, NFYB, NFYC, NHERF1, NHLRC3, NHSL2, NIBAN1, NIPBL, NIPSNAP2, NLN, NLRC4, NLRP1, NME1, NME3, NOLC1, NOTCH2, NOVA2, NPC1, NPC2, NPL, NQO1, NR2C2AP, NRAS, NRF1, NRGN, NRM, NRP1, NRP2, NSDHL, NSUN5, NT5C, NTAN1, NUBP1, NUBP2, NUCB1, NUCLEOLIN, NUDC, NUDCD2, NUDT16L1, NUDT3, NUDT4, NUFIP2, NUMA1, NUP153, NUP210, NUP35, NUP50, OAS1, OAT, ODR4, OGA, OGDH, OGFR, OGFRL1, OPA1, OPTN, ORAI1, OS9, OSTM1, OXCT1, OXNAD1, P2RX1, P2RX4, P2RY11, P2RY13, P4HA1, PABPC4, PADI2, PADI4, PAFAH1B3, PAICS, PAK2, PAN2, PANK2, PAPOLA, PAPSS2, PAXX, PBXIP1, PC, PCBD1, PCBP1, PCBP2, PCCA, PCCB, PCDH11Y, PCIF1, PCK2, PCNA, PCNP, PCYOX1, PCYOX1L, PDAP1, PDCD4, PDCL3, PDE4DIP, PDHA1, PDHB, PDIA3, PDIA4, PDIA6, PDLIM1, PDLIM7, PDPR, PDS5A, PDS5B, PEA15, PELO, PEPD, PEX13, PEX14, PFAS, PGAM1, PGM1, PGM2L1, PGM3, PGPEP1, PGRMC1, PHF2, PHGDH, PHKA2, PHKB, PHYH, PI4K2A, PIK3C2A, PIP4K2C, PIP4P1, PIP5K1C, PIR, PITHD1, PKN1, PLA2G15, PLA2G7, PLAU, PLAUR, PLBD1, PLBD2, PLD2, PLD3, PLGRKT, PLIN2, PLK1, PLOD1, PLOD3, PLPP3, PLRG1, PLXNA1, PLXNC1, PLXND1, PM20D2, PNISR, PNKD, PNKP, PNN, POFUT2, POLD1, POLD3, POLD4, POLDIP3, POLE3, POLR1C, POLR2A, POLR2E, POLR2H, POLR2J, PON2, POR, POU2F3, PPA1, PPA2, PPBP, PPFIBP2, PPID, PPIF, PPIG, PPIL2, PPL, PPM1G, PPP1CB, PPP1R12A, PPP1R12C, PPP1R3D, PPP1R8, PPP2R1B, PPP2R5A, PPP4R2, PPT1, PQBP1, PRAM1, PRCP, PRDX1, PRDX2, PRDX3, PRDX4, PRKAR2B, PRKCB, PRKCD, PRNP, PRPF3, PRPF38B, PRR11, PRRC2A, PRRC2C, PRSS57, PRTN3, PRXL2A, PSAP, PSIP1, PSMB5, PSME3, PSME3IP1, PSMF1, PSPC1, PTEN, PTGES2, PTGFRN, PTGR1, PTGR2, PTGS1, PTK2B, PTPMT1, PTPN1, PTPN22, PTPN6, PTPN7, PTPRO, PUM1, PXN, PYCARD, QPRT, QRSL1, QSER1, RAB10, RAB12, RAB13, RAB18, RAB1A, RAB20, RAB27A, RAB29, RAB2B, RAB31, RAB35, RAB39A, RAB3A, RAB3D, RAB44, RAB4B, RAB5C, RAB6D, RAB7B, RAB9A, RAC2, RAD21, RALA, RANBP1, RANGAP1, RAP1GAP2, RAP2B, RAP2C, RAPGEF1, RASA4, RASAL3, RASGRP2, RASGRP4, RASSF2, RASSF5, RB1, RBBP4, RBBP7, RBM12, RBM24, RBM27, RBM28, RBM3, RBM39, RBM4, RBM47, RBM6, RBM8A, RCC1L, RCC2, RCSD1, RDH11, RDX, RENBP, RETN, RETREG2, RETREG3, RETSAT, RFC2, RFC4, RFLNB, RGL1, RGS10, RGS14, RGS18, RGS3, RHBDF2, RHOC, RHPN2, RIDA, RIGI, RILPL2, RIPOR2, RIT1, RMDN3, RNASE3, RNASE6, RNASEH2A, RNASEH2B, RNASEH2C, RNASET2, RNF113A, RNF13, RNF130, RNF135, RNF169, RNF170, RPA1, RPA2, RPA3, RPL13A, RPL18, RPL24, RPL27, RPL29, RPL30, RPL32, RPL35, RPL36, RPL36A, RPL36AL, RPL37A, RPL6, RPL7A, RPLP2, RPS16, RPS17, RPS19, RPS23, RPS25, RPS6KA3, RPS6KA4, RPS6KB2, RPS8, RRAGA, RRAGC, RRAS, RRBP1, RRP12, RSRC2, RTF1, RTN2, RTN4, RUFY2, RUNX1, RUNX2, RUVBL1, RUVBL2, RXRA, S100A11, S100A12, S100A4, S100A8, S100A9, S100P, S100PBP, SAFB2, SAMD9, SARNP, SBNO1, SCAF1, SCAF11, SCAF4, SCAF8, SCAMP3, SCARB1, SCARB2, SCARF1, SCD, SCIN, SCO2, SCP2, SCPEP1, SCRN1, SDE2, SDF2, SDS, SDSL, SEC22B, SEC62, SEL1L, SELENOH, SELP, SEPTIN10, SEPTIN6, SERAC1, SERBP1, SERINC1, SERPINA1, SERPINA3, SERPINB1, SERPINB10, SERPINB2, SERPINB8, SERPINH1, SET, SETDB1, SF1, SFSWAP, SFXN3, SFXN4, SGF29, SGMS1, SGPL1, SGSH, SGTB, SH3KBP1, SHKBP1, SIAE, SIDT2, SIGIRR, SIGLEC1, SIGLEC5, SIGLEC7, SIGLEC9, SIRPB1, SIRT3, SKAP2, SLAIN2, SLC12A7, SLC15A3, SLC18B1, SLC1A3, SLC25A1, SLC25A11, SLC25A13, SLC25A19, SLC25A24, SLC25A3, SLC25A35, SLC25A5, SLC26A11, SLC26A6, SLC27A1, SLC27A4, SLC29A1, SLC2A3, SLC2A5, SLC31A1, SLC35F6, SLC37A2, SLC37A4, SLC38A7, SLC3A2, SLC43A2, SLC46A3, SLC49A4, SLC4A1, SLC4A2, SLC4A7, SLC6A6, SLC7A8, SLC8B1, SLC9A9, SLCO2B1, SLTM, SMAD2, SMARCA2, SMARCA5, SMARCC1, SMARCD2, SMC1A, SMC2, SMC3, SMC4, SMCHD1, SMNDC1, SMPD1, SMPDL3A, SMS, SNRPA, SNRPA1, SNRPB2, SNTB2, SNUPN, SNW1, SNX12, SNX2, SNX20, SNX29, SNX6, SNX8, SNX9, SOAT1, SOD2, SON, SORBS3, SORL1, SORT1, SOWAHD, SP1, SP3, SPAG7, SPATA13, SPATA20, SPATS2L, SPECC1, SPG11, SPG7, SPN, SPPL2A, SPR, SPTAN1, SPTBN1, SPTLC2, SQOR, SQSTM1, SRA1, SRC, SRM, SRP14, SRP19, SRP9, SRR, SRRM1, SRRM2, SRRT, SRSF10, SRSF2, SRSF3, SRSF5, SRSF6, SRXN1, SSH2, SSNA1, SSRP1, STAB1, STAG2, STARD3, STARD3NL, STARD5, STAT5B, STAT6, STEAP3, STING1, STK10, STK11, STK26, STK38, STK38L, STK39, STK4, STMN1, STMN2, STOM, STX12, STX4, STX7, STX8, STXBP3, SUB1, SUCLG2, SULT1A4, SULT1B1, SUMF1, SUMF2, SUN2, SUPT16H, SURF1, SURF4, SUZ12, SVIL, SWAP70, SYK, SYNE3, SYNGR1, SYNGR2, SYNJ2BP, SYNRG, SYTL1, TACC3, TACO1, TAF15, TAF4, TAGLN2, TANK, TAP2, TAPBP, TARDBP, TARS2, TASOR, TBC1D1, TBC1D10C, TBCB, TBCEL, TBL1XR1, TBXAS1, TCEA1, TCIRG1, TDP2, TDRD7, TDRKH, TECR, TENT5A, TES, TEX264, TFCP2, TFRC, TGFB1, TGM2, THAP11, THBS1, THEM6, THG1L, THRAP3, TIA1, TIMCC, TIMM10B, TIMM21, TIMM44, TIMM50, TIMM9, TIMP1, TJP2, TK2, TKFC, TLN2, TLR2, TLR5, TMBIM1, TMBIM6, TMED2, TMED4, TMEM106A, TMEM106B, TMEM120A, TMEM126A, TMEM135, TMEM154, TMEM192, TMEM209, TMEM38B, TMEM62, TMEM63A, TMEM65, TMEM68, TMEM86A, TMEM9B, TMPO, TMTC3, TNS1, TNS3, TOM1L2, TOP1, TOP2B, TOR1AIP2, TP53I3, TPCN1, TPD52, TPP1, TPRG1L, TPST2, TRA2A, TRAF3IP3, TRAFD1, TRAP1, TRIM22, TRIM23, TRIM32, TRIM34, TRIP10, TRIP12, TRIP13, TRMT6, TRMT61A, TRPV2, TRPV4, TSC22D4, TSNAX, TSPAN15, TSPAN31, TTC39C, TTYH2, TUBA4A, TUBB4B, TUBB8, TUSC2, TVP23B, TWF1, TXNDC12, TXNRD1, U2AF2, UBA2, UBA5, UBAP1, UBE2D2, UBE2E1, UBE2I, UBE2O, UBE2Q1, UBE2R2, UBE4B, UBLCP1, UBP1, UBR5, UBXN7, UCHL1, UFSP2, UNC13B, UNC13D, UQCC1, UQCRH, USF1, USF2, USP10, USP17L1, USP3, USP48, USP7, UTY, VAC14, VAPB, VAT1, VAV2, VCAN, VCL, VDAC1, VDAC2, VIM, VMA22, VPS25, VRK1, VSIR, VTI1B, VWA5A, WAPL, WAS, WBP2, WDFY2, WDR46, WDR5, WDR81, WDR83, WDR91, WDTC1, WIPI1, WRNIP1, WWP1, WWP2, XAB2, XPNPEP3, XPO5, XPOT, XRCC4, XRCC5, YIF1A, YTHDF1, YWHAH, YWHAQ, ZC3H13, ZC3H18, ZC3H4, ZC3HAV1L, ZEB2, ZFP36, ZFP36L2, ZFYVE16, ZFYVE21, ZFYVE26, ZNF185, ZNF207, ZNF22, ZNF326, ZNF438, ZNF502, ZNF787, ZNRF2, ZRANB2, ZYX
Column: 12953_2021_183_MOESM3_ESM.xlsx-foam_cellvsmonocytes-Gene_name

Genes (175): ABCA1, ABCA4, ACP2, ACP5, AGPAT4, AIFM3, ALAS1, ANKRD22, ANKRD27, APOB, APOBEC3A, APOC1, APOD, ARL2BP, ARSB, ASAH1, ATP13A3, ATP6V0C, ATP6V0D2, ATP8A1, CD180, CD209, CD36, CD63, CD81, CD9, CDK1, CDV3, CIAPIN1, CLDN23, CLEC12A, CMC1, CMTM6, CNOT2, COLEC12, COXFA4L3, CST7, CTSD, CTSK, CTSL, CYP51A1, DDX54, DHFR, DHRS3, DHRS9, DNASE2, DOCK4, EPHX1, FABP4, FAM76B, FCER1G, FCGR1A, FOLR2, FOLR3, FUCA1, GBP1, GBP2, GBP4, GBP5, GIMAP6, GIMAP7, GINS4, GM2A, GPNMB, GSTM1, H1-0, H1-10, H1-2, H1-5, HEXA, HEXB, HK2, HLA-B, HLA-C, HLA-DMB, HLA-DPB1, HLA-DQA1, HLA-DRB1, HLA-DRB3, HLA-DRB5, HSD3B7, ICAM2, IDO1, IFIT2, IREB2, ISG15, ITGA3, IVNS1ABP, JPT1, JPT2, KCNJ5, KMO, KPNA2, LAMP1, LAT2, MFSD1, MFSD11, MFSD8, MKI67, MPV17, MRM3, MX1, NCOA7, NDE1, NECAB1, NPC1, NQO1, NR2C2AP, P2RX4, PCNP, PCYOX1, PLA2G7, PLD2, PLD3, PLIN2, PLPP3, PLXNA1, PPL, PPP1R12C, PTTG1IP, RAB7B, RALA, RBM28, RBM3, RECQL5, RNF13, RNF135, RPL13, RPL13A, RPL14, RPL17, RPL18A, RPL19, RPL28, RPL29, RPL32, RPL34, RPL35, RPL36AL, RSL1D1, SASH1, SCARB1, SCARB2, SCD, SDCBP, SDS, SEC14L4, SGMS1, SGSH, SLC15A3, SLC18B1, SLC1A3, SLC26A11, SLC29A1, SLC35F6, SLC40A1, SLC46A3, SLC7A8, SMPDL3A, STAT1, SZRD1, TANGO6, TET2, TFRC, TMEM11, TMEM164, TMEM192, TSPAN31, TTYH2, TUBB8, TXNIP, UBE2G1, VSIG4, WARS1, ZC3H4
Column: 12953_2021_183_MOESM3_ESM.xlsx-foam_cellvsmacrophages-Gene_name

Genes (15): APOB, APOC1, ATP6V0C, ATP6V0D2, CD36, CD63, CD81, CD9, CTSD, GBP1, GM2A, IFIT2, SCARB1, STAT1, TFRC
Column: 12953_2021_183_MOESM5_ESM.xlsx-Sheet1-Unnamed_3
Caption: with fold change > 2, because the number of proteins with fold change > 1.**5**  Additional file 5. High interaction nodes obtained by protein-protein interaction (PPI) analysis of Gene Ontology (GO)-based functional enrichment terms in the foam cell/macrophage group

Paper: PMC8725474
